Paper: PMC12260513
Gene lists read by software from the paper's tables and supplementary files (Rummagene). Names were converted to human gene symbols, whatever the organism studied; row order is not kept.

Column: ccr-24-4251_supplementary_table_1_suppst1.xlsx-Supplemental_Table__1-Supplementary_table_1_List_of_genes_assessed_by_copy_number_analysis_on_WES_data
Genes (207): CD27 VPS45 ADA GP1BA RPL18 PALB2 MSH2 TSR2 ANO6 F2 NHP2 MYSM1 IL2RG FGG KLF1 MLH1 GATA2 F7 CEBPA DIAPH1 PTPN11 SOS1 SRC SRP72 HPS3 IKZF1 IL17RA GFI1 DKC1 SRP54 RPS26 RPL26 SLX4 RBM8A RPL27 HAX1 MYH9 POLD1 TYK2 SDHC DNAJC21 CDKN2A RAD51D SH2D1A DTNBP1 FANCD2 RPL35A POT1 CASP10 AP3B1 FANCF BRIP1 PML RFWD3 PLAU RPS29 ITGB3 LYST RPS24 TINF2 RPL11 FANCB RPS27 NF2 CTC1 CBL RPS15A BLOC1S3 F8 G6PC3 F13A1 FANCC CSF3R PIK3CD FAS RPL15 BAP1 ACTN1 TUBB1 SAMD9 RAF1 NBEAL2 THPO RPS28 WIPF1 TBXA2R EPAS1 CXCR4 RPS7 KRAS RIT1 F13B DOCK8 XRCC2 RPL31 SDHD TBXAS1 TCIRG1 RPL36 FANCM RBBP6 THBD FANCA RTEL1 FYB1 PARN VHL BRCA2 NRAS JAGN1 PRKACG FANCI F10 TP53 ATG2B GP9 SBDS SHOC2 ZCCHC8 FGA MSH6 RPL5 ABCG8 HPS5 ITGA2B BRAF WRAP53 EPOR HOXA11 PTEN ETV6 BRCA1 AIRE GFI1B FANCL NF1 LIG4 CTLA4 GSKIP VWF ABCG5 HPS4 SLFN14 RAD51 F9 STN1 CHEK2 FERMT3 CDAN1 GP6 FLI1 ITK FANCE F5 EGLN1 GATA1 POLE PAX5 ANKRD26 RUNX1 TERT SAMD9L ATM RPL35 RASGRP2 RPS17 NBN RPS10 EPCAM DDX41 USB1 ERCC4 SDHB ELANE EFL1 P2RY12 UROS MAGT1 F11 CLPB BLOC1S6 PRF1 RPL23 GP1BB JAK2 UBE2T PMS2 HPS6 CYCS RPS20 FGB ALAS2 MPL RAD51C STIM1 HPS1 IRF8 FANCG AK2 FASLG ERCC6L2 MAD2L2 RPS19 NOP10 SEC23B ADAMTS13 LZTR1

Column: ccr-24-4251_supplementary_table_2_suppst2.xlsx-Candidate_genes-Supplementary_table_2_-_List_of_genes_that_have_been_proposed_to_be_associated_with_HHM_during_the_study_time
Genes (33): DNMT3A JAK2 CHEK2 DHX34 RECQL4 NPM1 WAS MSH2 SEC23B PMS2 BRCA2 BRCA1 GP6 RBBP6 TET2 SUZ12 DNAH9 PRF1 NBN MECOM NAPRT SH2B3 ADA MLH1 MSH6 ADH5 IL17RA MBD4 KMT5B POT1 DNAH5 CSF3R SP1

Column: ccr-24-4251_supplementary_table_3_suppst3.xlsx-Supplementary_table_3-Germline_gene_-_blood_disorders
Genes (12): TERT ANKRD26 DNAJC21 SBDS CEBPA ETV6 ACTN1 PARN SAMD9 RUNX1 DDX41 GATA2
